Gene lists read by software from the paper's tables and supplementary files (Rummagene). Names were converted to human gene symbols, whatever the organism studied; row order is not kept.

Genes (5): RPS15 RPS16 RPS17 RPS18 RPS19
Column: RA-015-D5RA05465F-s001.pdf-0-S13

Paper: PMC12486283
